Source: Rummagene, which extracts columns of genes from supplementary tables. Genes are given as human symbols even where the study used another organism, and not in the table's order.

Genes (15): FOXF1 ACAN FOXJ1 SHH CAV1 NOG FOXA2 LGALS3 KRT19 CD24 KRT8 CA12 COL6A1 NOTO KRT18
Column: JSP2-6-e1272.nxml--Marker_gene
Caption: all specific to NC phenotype, together they form a picture of cell status (Table **2**)  Detection of key phenotypic markers in the embryonic notochord cells (eNC), notochordal cells (NCs), and the nonvacuolated nucleus pulposus cells (NPCs)TBXT (T, Brachyury)CAV1CD24DSTYK/RIPK5FOXA2FOXF1FOXJ1KRT18KRT19LGALS3NOGNOTOSHHSOX‐5SOX‐6SOX‐9ACANAQP‐6CA12CDH2 (CD325, N‐CADHERIN)COL2A1 and COL2A2COL6A1GJA1 (CX43, Connexin‐43)GLUT‐1 (SLC2A1)HIF‐1αKRT8PAX‐1TEK (TIE2)

Paper: PMC10540834
